Paper: PMC8589598
Source: Rummagene, which extracts columns of genes from supplementary tables. Genes are given as human symbols even where the study used another organism, and not in the table's order.

Column: main.nxml--Cell_surface_marker
Caption: cells were positive and negative for the cell surface markers as depicted in the **Table 2**  The expression profile of the cell surface markers of the PDLSC’s and BMMSC’s derived mesenchymal stem cellsCD73CD90CD105CD166CD34CD45HLA-DR
Genes (5): THY1, ALCAM, NT5E, PTPRC, CD34
